Paper: PMC12652954
Source: Rummagene, which extracts columns of genes from supplementary tables. Genes are given as human symbols even where the study used another organism, and not in the table's order.

Column: ijms-26-11117.nxml-Table_1-Gene
Genes (17): P2RY2, FZD1, CALCR, CASR, GNRH1, GIPR, FSHR, MTNR1B, DRD2, TSHR, ADGRD1, ADRB2, OPRM1, NPY2R, MC4R, LGR4, LEPR

Column: ijms-26-11117.nxml-Table_2-Gene
Genes (5): COL1A1, SPARC, BGLAP, GAPDH, RUNX2
